Paper: PMC11954841
Gene lists read by software from the paper's tables and supplementary files (Rummagene). Names were converted to human gene symbols, whatever the organism studied; row order is not kept.

Column: mmc3.pdf-3-Unnamed_1
Genes (10): ACAT1, FASN, PCCB, ECHS1, MAPK3, FAAH, CPT1B, AUH, INSIG1, SNCA

Column: mmc3.pdf-3-Unnamed_2
Genes (10): CYP1B1, LPL, PTGIS, TNFRSF1A, EHHADH, GSTM2, ACAT2, PCK2, AVP, FABP5

Column: mmc3.pdf-4-ABHD16A
Genes (16): ACSL3, ECHDC2, PNPLA8, LPIN1, TECR, SLC40A1, ABHD1, PCBP2, AIG1, HACD2, SCD5, FTH1, SLC27A3, ACAA2, SLC3A2, HACD1

Column: mmc3.pdf-4-HSD17B8
Genes (16): PLA2G15, TFRC, HACD2, CRYL1, TYSND1, ATG7, MAP1LC3C, MAP1LC3B, ECI2, LIPG, CYP2U1, HSD17B12, PRKAG2, PECR, ELOVL7, ABHD2

Column: mmc3.pdf-4-GNPAT
Genes (16): ACSL1, NUDT7, PTGES2, ACOT11, ERLIN1, ELOVL7, ACSL5, SLC11A2, ERLIN2, ACSS2, SLC39A14, HACD3, SLC7A11, TECR, CYGB, ADIPOR1
